Paper: PMC10752586 (part 2 of 3)
Gene lists read by software from the paper's tables and supplementary files (Rummagene). Names were converted to human gene symbols, whatever the organism studied; row order is not kept.

Column: elife-87751-fig1-data2.xlsx-10a_v_8L-Extended_Data_Table_2_-_MBH_10a_v_8L_GO_Pathways
Caption: Seasonal MBH gene ontology analyses
Genes (544): ABCC10 ABLIM3 ACOT6 ADGRB2 ADGRG6 ADI1 AGT AGXT2 AKAP13 AKAP14 AKAP8 ALDOB ALOX5 AMH AMPD2 ANKRD24 ANKRD39 ANO6 AP1S3 APBB1IP APLF APOF APPL1 ARFGAP3 ARFGEF1 ARHGAP11B ARHGEF39 ARHGEF4 ARID3A ARID5A ARL4A ARL5A ARMH3 ARPP21 ARR3 ARSI ASB7 ASCC2 ASH2L ASPM ASZ1 ATMIN ATOSB ATP10B ATP12A ATP2C2 ATP8B1 ATP9B ATR AVPR2 AXL BAALC BAAT BCORL1 BLM BRPF1 BTC BTD BTN1A1 BUD31 C1S C1orf53 C6 C8orf48 CABLES2 CACNA1C CAPG CAPRIN2 CAPS2 CAPSL CARD9 CARHSP1 CASP7 CAV1 CCDC137 CCDC57 CCDC73 CCND2 CCR9 CCT8 CD101 CD163 CD200 CD244 CD248 CD82 CDCA2 CDHR3 CDK1 CDKL5 CELSR3 CENPE CEP95 CFAP96 CGN CHAC1 CHCHD5 CHP1 CIP2A CIT CLDN15 CLIC3 CNGA3 COG1 COL10A1 COL16A1 COL4A5 COL6A2 COLEC10 COPS5 CRB2 CRLF3 CTPS2 CTTNBP2 CYP17A1 CYP20A1 CYP26B1 DAPK3 DBI DCLK1 DDRGK1 DGKI DHX34 DIAPH2 DIO3 DIP2C DKK3 DLX6 DNAH12 DNAH3 DNAJC11 DNASE1L3 DOCK8 DRC4 DRD1 DSG2 E2F6 ELAVL2 ERC2 ERN1 ERP29 ESCO2 ETNK1 ETV7 EXD1 EXPH5 EYA1 EYA2 EYA4 FAM110A FAM193A FAM222A FANCE FAP FARP2 FBLIM1 FBLN2 FBN2 FBXO48 FBXW4 FCRL4 FDXACB1 FEM1C FGG FHOD3 FKBP6 FNDC7 FUBP3 FXYD6 G6PC3 GALR2 GASK1A GATA5 GBP7 GCNA GCNT1 GGT5 GJA3 GJB1 GJC3 GLOD4 GLRA2 GNA14 GPC2 GPR149 GPR20 GPR62 GPR65 GRHL1 GRIA2 GRIP1 GRM3 GSTCD GTF3A GTPBP6 H1-10 HACD1 HAPLN2 HDC HIVEP3 HMG20A HNRNPUL1 HOPX HPDL HPS4 HPS5 HS1BP3 HS3ST5 HSDL2 HTR4 HUNK HYKK ICA1 IFNLR1 IFTAP IGLL1 IL11RA IL17RD IL2RG INTS4 IP6K2 IQCB1 IRS4 ITGA11 ITGB4 ITSN1 JAZF1 JMJD7 KARS1 KBTBD3 KCNE2 KCNH8 KCNK7 KIAA0319 KIAA1958 KIFC2 KLHL25 KLHL6 KLHL8 KLKB1 LAMB1 LAMP2 LARGE2 LAS1L LATS1 LGI1 LIM2 LIN37 LONP2 LPXN LRP2BP LRRC27 LRRC32 LRRC34 LRRC41 LTAP1 LUZP1 LY96 MAD2L2 MAFK MAML1 MAP3K2 MAP4K5 MAP7D1 MAPK14 MAST2 MCMDC2 MED13 MEI1 MEIOB MEP1A MGAT4C MGRN1 MIDEAS MIPOL1 MLH3 MMAA MMEL1 MORN3 MREG MRPL24 MRPL48 MRPS26 MT4 MTRR MTURN MUC2 MYBL1 MYH11 MYH15 MYO3A MYO5C MYOM2 MYOZ2 MYPN NBEAL2 NCAPG NCAPH2 NCF4 NDOR1 NDUFAF6 NECAB3 NEDD4L NELFA NEU3 NEU4 NFATC2 NHLRC2 NHSL3 NR5A2 NRARP NSD2 NT5C2 NUB1 NUDT13 NYX ODF2 OGG1 OLA1 OMP ORC2 OTOGL OVCH1 OXLD1 PACSIN1 PAK2 PAK5 PAM PAQR7 PAQR8 PARN PASD1 PDE1B PDGFA PDZRN3 PEAK3 PEX2 PGGHG PHACTR3 PHEX PI16 PIF1 PIGP PIGY PKLR PLB1 PLCB4 PLCD1 PLIN1 PML PNLDC1 PNPLA6 POFUT4 POGLUT3 POLL POLR1A PP2D1 PPP1R12A PPP1R14C PRC1 PRKAG2 PROSER1 PSD2 PSIP1 PTCD1 PTCHD4 PTPN13 PTTG1IP PWWP2A PXDN QTMAN R3HDM1 RAB33B RAB34 RAB37 RAB7B RANBP3L RASL11B RBM45 RCSD1 REC8 RETREG1 RFFL RFK RHBDD1 RHBDF2 RIC1 RIPOR3 RNF175 ROBO4 RPIA RRAD RSKR RTN4R S100A12 SATB2 SAXO2 SCAF4 SCARA5 SCML2 SCRN2 SDCCAG8 SEC14L2 SEC14L3 SEPTIN8 SERINC4 SESN2 SGMS1 SH2D1B SHOC1 SHROOM1 SIK2 SKAP1 SLC1A6 SLC25A36 SLC2A5 SLC30A3 SLC30A7 SLC35F4 SLC35G1 SLC38A6 SLC41A2 SLC41A3 SLC6A17 SLC6A20 SLC75A1 SLC9D1 SLN SMAD4 SMC2 SMG6 SNAP91 SNTB2 SNX19 SOCS3 SPAG1 SPSB4 SPTB SRF SRRD ST6GAL2 ST8SIA3 STAT6 STK24 STK31 STK38L STKLD1 SUB1 SYNPO SYTL3 TADA3 TAF1C TAFA3 TAGLN TANK TAPBP TASOR2 TBC1D32 TBC1D5 TBKBP1 TBX5 TBXA2R TCF12 TCF20 TCN2 TDRD1 TDRD7 TESPA1 TEX14 TGFB1I1 TGIF1 TGM6 THAP10 THSD1 THSD7B THYN1 TIAM1 TICRR TJP3 TM4SF1 TM4SF19 TMC7 TMEM119 TMEM242 TMEM255B TMEM26 TMEM268 TMEM40 TMOD2 TMPRSS11D TMPRSS9 TNC TNFRSF13B TNFRSF13C TNFSF13B TNIP3 TOR1AIP2 TPRN TRAF3 TRAFD1 TRIB2 TRIM24 TRNT1 TRPC1 TRPC6 TRPM1 TRPV1 TSC22D2 TSPEAR TTC29 TUB TXNDC17 TXNDC5 TXNRD2 UBAC2 UBE2U UFL1 ULK2 UNC13D UNC45A UNC93A USP51 VANGL1 VLDLR WASHC5 WDR88 WFDC1 WNT7A XBP1 XKR6 XPO4 XPO5 XYLB ZBTB17 ZBTB18 ZBTB32 ZBTB40 ZC3H12D ZNF395 ZNF555 ZNF628 ZNF746 ZNF827 ZRANB1

Column: elife-87751-fig1-data2.xlsx-10a_v_8L-Unnamed_12
Caption: Seasonal MBH gene ontology analyses
Genes (10): ARL4A ARR3 CACNA1C CAV1 CDK1 HDC PAK2 PLCB4 SRF WNT7A

Column: elife-87751-fig1-data2.xlsx-10a_v_8L-Unnamed_13
Caption: Seasonal MBH gene ontology analyses
Genes (12): ADGRB2 CACNA1C CAV1 COL6A2 DNAH3 ERN1 GRM3 MYH11 PAK2 PLCB4 SRF TIAM1

Column: elife-87751-fig1-data2.xlsx-10a_v_8L-Unnamed_14
Caption: Seasonal MBH gene ontology analyses
Genes (14): ARR3 ATR COL6A2 DIAPH2 DNAH12 HTR4 MAP4K5 MYH11 NFATC2 PAK2 PLCD1 TGFB1I1 TRPC6 WNT7A

Column: elife-87751-fig1-data2.xlsx-10a_v_8L-Unnamed_15
Caption: Seasonal MBH gene ontology analyses
Genes (11): ARR3 CACNA1C CD82 DRD1 LPXN MAPK14 MYH11 MYO5C PLCD1 TGFB1I1 TRPC1

Column: elife-87751-fig1-data2.xlsx-10a_v_8L-Unnamed_16
Caption: Seasonal MBH gene ontology analyses
Genes (8): ANKRD39 LAMB1 MAPK14 MYH11 NFATC2 PACSIN1 PAK5 SRF

Column: elife-87751-fig1-data2.xlsx-10a_v_8L-Unnamed_17
Caption: Seasonal MBH gene ontology analyses
Genes (5): CDK1 COL10A1 IRS4 MYH15 STAT6

Column: elife-87751-fig1-data2.xlsx-8L_v_10v-Extended_Data_Table_2_-_MBH_8L_v_10v_GO_Pathways
Caption: Seasonal MBH gene ontology analyses
Genes (557): AAR2 ABCB10 ABI3 ABRACL ACE ACOT6 ACSM5 ADNP2 ADO AFDN AGL AGO4 AGPAT1 AGT AIFM2 AIFM3 AK3 AKAP14 AKAP8 ALB AMER3 AMMECR1L ANGPTL4 ANKIB1 ANKRD12 ANKRD26 ANKRD31 ARCN1 ARHGAP18 ARIH2 ARL4C ARMH3 ARMH4 ARRDC2 ARSI ASB9 ASNSD1 ASZ1 ATE1 ATMIN ATP8B1 ATRNL1 BARX1 BARX2 BAZ2A BBOX1 BCL7B BORA BPNT2 BRF2 BTC C1D C1QTNF7 C1S C6 C8orf48 CA6 CACNA2D1 CAMKV CAPG CARD19 CARNS1 CASP6 CASS4 CAV2 CCDC102B CCDC126 CCDC174 CCDC86 CCNI2 CD163 CD4 CD7 CDH22 CDK13 CDK2AP2 CDK5R1 CDKL5 CEBPB CELF5 CEP68 CFAP221 CFAP65 CHAF1B CIART CINP CIP2A CLCN2 CLSPN CMC2 COA7 COG3 COG4 COPRS COX19 CPLANE1 CPNE2 CPS1 CRIPT CTBP2 CTSH CTTNBP2 CUL5 CX3CL1 CYLD CYP26C1 CYTH1 DAAM2 DAPK2 DBF4B DDHD2 DEAF1 DENND2A DHCR7 DHDDS DHDH DIO3 DIS3L DNAH11 DNAI7 DNMT1 DOCK5 DOK7 DRC4 DRP2 DVL2 EBF2 ECHDC3 ECT2 EDEM1 EDN1 EEF2K EFCAB3 EGFLAM EIF4E1B ELOVL7 ELP4 EPHA1 EPHA8 EPN3 ERG ESF1 ETS1 EVA1C EYA2 EYA4 F5 FAHD2A FAM114A1 FAM124B FAM181B FAM3D FAM78B FANCC FAP FASTKD1 FBLIM1 FBLN2 FBN2 FBXO38 FBXO48 FCRL4 FDX2 FERMT1 FEV FGG FHDC1 FKBP5 FN3K FNDC3A FNDC5 FOXO4 FPGT FREM1 FSTL3 FZD10 FZD5 GABRA2 GABRR1 GABRR2 GALC GALNT15 GAMT GASK1A GBP7 GCNA GGT5 GHITM GIPC1 GJA3 GJC3 GLOD4 GNG7 GOLGA5 GPR149 GPR21 GRHL3 GRIA3 GRIP1 GRK6 GSAP GSDME GSG1 GUF1 HADHB HAUS8 HECW2 HES1 HEY1 HMGCL HMOX2 HPDL HPGDS HPS5 HSDL2 HUNK IFT27 IGLL1 IGSF11 IGSF9 IKZF1 IMPA1 INKA2 IP6K2 IRF6 IRX5 ITGAD ITGB4 JUP KARS1 KATNIP KCNJ2 KIAA1614 KICS2 KLHL32 KLHL38 KLHL6 LAMA3 LAMB4 LCN15 LDLRAP1 LEFTY1 LGI1 LIG1 LIM2 LINGO3 LIPE LITAF LMBR1L LMF2 LMTK1 LNX1 LPIN1 LRFN3 LRGUK LRP6 LRRC27 LRRC28 LRRC9 LURAP1 LZIC MAB21L3 MAD2L2 MAP3K12 MAP3K15 MAP7D1 MAPK15 MAST2 MASTL MATN2 MCMDC2 MDH1B MED18 MEIOB MEST METAP1D MFSD1 MGAT4C MITF MLIP MMS22L MOG MORN2 MORN3 MOXD1 MPHOSPH6 MPHOSPH9 MRAP2 MRPL48 MTDH MTERF4 MTF1 MTRF1L MTURN MTX3 MX1 MXD1 MYBL1 MYH11 MYO1H MYO5C MYOZ2 NCAPD3 NCAPH NCEH1 NDUFAF4 NEB NECAB1 NEDD1 NEIL3 NELFA NEMP2 NES NEU3 NFXL1 NHSL3 NIF3L1 NKX2-2 NKX3-2 NMNAT3 NMRK2 NOBOX NOXA1 NSD2 NUP210 ONECUT2 ORC5 OSMR OSR1 OSTN P2RX6 P4HA3 PACSIN3 PAK2 PAX3 PCBP3 PCBP4 PCCA PCM1 PCNX4 PDCD2 PDE1B PDZRN3 PGF PHC3 PHTF2 PIK3R5 PITPNM1 PITX1 PLAG1 PLCB2 PLCH1 PLEKHA7 PLEKHA8 PLEKHF1 PLIN5 PLOD2 PLPP2 PLPPR3 PMVK PODN POGLUT3 PP2D1 PPFIA1 PPP1R1B PPP2R5A PPP4R3A PPP6C PRCP PRDM12 PRDM16 PRDX6 PRKAA1 PRR18 PTCD1 PTHLH PXK PYGO2 QRFPR RAB37 RAB43 RAD51B RAD54B RAD54L2 RAI1 RALY RANBP3 RASA4B RCSD1 REEP3 RELA RERE RFK RGS11 RGS12 RHBDD1 RHOT1 RHOT2 RIT1 RMP64 RNF128 RNF175 RNF19A RP2 RPP38 RXRG S1PR2 SAMHD1 SAXO2 SCNN1A SCUBE3 SDR42E1 SEC16B SEMA6D SEPTIN11 SERINC4 SFI1 SGSH SH2D1B SH2D2A SH3BP4 SHCBP1 SHE SHROOM1 SIMC1 SIPA1L1 SLC12A3 SLC22A31 SLC23A2 SLC25A21 SLC25A24 SLC26A2 SLC30A8 SLC38A6 SLC45A4 SLC75A1 SLC7A2 SLCO4C1 SMAD4 SMC2 SMG6 SMIM3 SMPDL3B SNCAIP SNED1 SNIP1 SNUPN SPI1 SPIN1 SPOCK2 SPON2 SPOPL SPSB4 SPTBN5 SPTLC1 ST18 ST6GAL2 STAT6 STK38L STMN4 STOML2 SYAP1 SYCP1 SYNDIG1L SYTL3 TAF4B TAGLN TANK TAP1 TAS1R3 TBC1D31 TBL3 TBP TBXA2R TBXT TCF20 TDRD1 TEDC2 TEK TEKT3 TENT5C TESPA1 TEX36 TGM2 TGM6 TGS1 THAP12 THOC1 TJP1 TLK1 TM4SF19 TMC6 TMEM119 TMEM132C TMEM135 TMEM200B TMEM252 TMEM255B TMEM26 TMEM60 TMEM62 TMEM87B TMOD4 TNFAIP2 TNFRSF13B TNFRSF1A TNFSF11 TNFSF13B TNNT3 TOM1 TP53I11 TP53TG5 TRABD2A TRAIP TRAPPC3 TRIM14 TRIM47 TSPEAR TTC19 TTC7A TTR TUBE1 TXN2 UBE2G1 UBE2U UBE3D UBE4B UBXN6 UGGT2 ULK1 UNC13D USP38 VANGL1 VASH2 VASN VCL VEGFC VIPR2 VPS45 WDR31 WDR90 WNK4 XPO1 YJEFN3 ZFAND4 ZFC3H1 ZFP64 ZIC4 ZNF185 ZNF302 ZNF469 ZNF488 ZNF555 ZNF606 ZNF628 ZPBP ZRANB3

Column: elife-87751-fig1-data2.xlsx-8L_v_10v-Unnamed_12
Caption: Seasonal MBH gene ontology analyses
Genes (11): ARL4C BRF2 BTC DVL2 FZD10 LNX1 PIK3R5 PLCH1 RELA RGS11 STAT6

Column: elife-87751-fig1-data2.xlsx-8L_v_10v-Unnamed_13
Caption: Seasonal MBH gene ontology analyses
Genes (11): FZD10 HES1 LAMB4 PAK2 PIK3R5 PITX1 PPP2R5A RELA RGS12 SPI1 TBP

Column: elife-87751-fig1-data2.xlsx-8L_v_10v-Unnamed_14
Caption: Seasonal MBH gene ontology analyses
Genes (14): AFDN CASP6 CDH22 EDN1 ETS1 FZD10 GRK6 HES1 ITGAD MAPK15 PIK3R5 STAT6 TBP VCL

Column: elife-87751-fig1-data2.xlsx-8L_v_10v-Unnamed_15
Caption: Seasonal MBH gene ontology analyses
Genes (11): DVL2 ETS1 HEY1 PAK2 PIK3R5 PITX1 PLCB2 PYGO2 TBP TEK VCL

Column: elife-87751-fig1-data2.xlsx-8L_v_10v-Unnamed_16
Caption: Seasonal MBH gene ontology analyses
Genes (9): CPS1 FEV JUP LAMA3 MYH11 PRKAA1 SH2D2A STAT6 TBXT

Column: elife-87751-fig1-data2.xlsx-8L_v_10v-Unnamed_17
Caption: Seasonal MBH gene ontology analyses
Genes (5): CPS1 CX3CL1 DVL2 MAPK15 PPP6C

Column: elife-87751-fig1-data2.xlsx-10v_v_12v-Extended_Data_Table_2_-_MBH_10v_v_12v_GO_Pathways
Caption: Seasonal MBH gene ontology analyses
Genes (633): A2M AASS ABCA7 ABCC3 ABCG5 ABI3 ACAN ACKR4 ACP1 ACP6 ADAM10 ADAMTSL1 ADPGK ADRA2B AFDN AFF4 AHRR AIFM3 AKR1D1 ALB ALDH1A3 ALOX5 ANAPC4 ANGPTL4 ANK1 ANKRD1 ANKRD24 ANKRD31 ANOS1 AOX1 AP1S2 AQP9 ARHGAP8 ARHGEF1 ARHGEF2 ARIH2 ARMH1 ARR3 ASIC5 ASPG ATAD1 ATF7IP ATP10D ATP6V0A1 ATR AVP AZI2 B3GAT3 B3GNT7 B3GNT9 B4GALNT3 BAIAP2 BBOX1 BBX BCL6 BCL7B BCO1 BEND2 BEND3 BICC1 BICDL1 BMAL2 BMS1 BRCA1 BTK C10orf88 C22orf23 CACNA2D1 CALCA CALN1 CAMKV CAPS2 CARMIL3 CBLN2 CCDC102B CCDC17 CCDC57 CCM2L CCT8 CD101 CD200R1L CD3E CD40 CD7 CDA CDC123 CDC42EP1 CDC45 CDCP2 CDH23 CDK13 CDK2AP2 CEBPB CENPQ CEP128 CEP68 CEP95 CFAP221 CFAP54 CFAP58 CFAP68 CFAP69 CHD1L CHRD CHRDL2 CHST13 CKB CLDN10 CLDND1 CLIC6 CLRN1 CLRN2 CLSPN CMKLR2 CNGA2 CNKSR3 CNMD CNN2 CNR1 CNTNAP4 COL26A1 COL27A1 COL4A5 COL6A2 COL9A2 COPG2 COPRS CPEB1 CPNE2 CPQ CRISPLD1 CRYGN CRYL1 CSF2RA CSGALNACT1 CSPG4 CSTA CTBP2 CTNNA2 CTNND2 CUL5 CYP26C1 DAPK2 DAPK3 DBN1 DCLRE1C DCST2 DCUN1D5 DDX17 DDX18 DENND1B DENND6A DEUP1 DFFB DHCR7 DIAPH2 DIAPH3 DNAAF11 DNAH11 DNAI7 DNAJC9 DNMT1 DOCK8 DOT1L DRAXIN DSCAM DUSP7 DYNLT5 DYRK2 DYRK3 ECHDC3 EDEM1 EDN3 EEF2K EFCAB3 EFL1 EGFLAM ELAPOR1 EPB41L4B EPHA1 ERG ESRRG ETFRF1 EVA1C EXD1 EYA4 F5 FAM110A FAM114A1 FAM124B FAM149B1 FAM181A FAM193B FAM3D FANCC FAS FBN2 FBXL13 FBXO22 FBXW7 FDXR FER1L6 FEV FGF22 FIRRM FLVCR2 FOS FRMD1 FRRS1L FTSJ3 FUBP1 FZD10 FZD5 GABRP GALC GALNT13 GALNT15 GBX1 GCH1 GCK GCN1 GCNT1 GDF7 GIP GIPC3 GMNC GNG11 GOLGA5 GPR155 GPR22 GRAPL GRHL2 GRID2IP GRIN2C GRK6 GRPEL1 GSDMA GSDME GTF3C5 GUF1 GXYLT1 HAPLN3 HDAC10 HECTD1 HES1 HFM1 HPDL HPS5 HPS6 HS1BP3 HSP90AA1 HTR1D HTT IFT140 IGF2BP3 IGFBP3 IGFBP4 IL33R ILRUN IMP4 IMPA2 INTS14 IQCH IRX5 ISX ITIH5 ITPRID1 JPH3 KCNAB2 KCNJ15 KCNK9 KCNMB2 KIAA1614 KIAA1755 KIF3B KIFC2 KLF10 KLF13 KLHL40 KMT2C KRT8 LAMB4 LARGE2 LDLRAD3 LDLRAP1 LHFPL4 LHX2 LIG1 LITAF LMBR1L LOC102724197 LRGUK LRRC27 LRRC28 LRRC32 LRRC41 LRRC9 LRRFIP1 LURAP1 LYSET LYSMD3 MAD1L1 MAD2L1 MAN1B1 MAN2A1 MAP3K19 MAP7D1 MATN2 MCAM MCM2 ME1 MEAK7 MEI1 METTL22 METTL27 MFAP5 MGLL MICAL2 MID1 MID1IP1 MIS12 MITF MLH1 MMAA MORN3 MPHOSPH9 MRM2 MRPL48 MRPS16 MTERF2 MTERF4 MTHFR MTHFSD MTURN MUSK MYL6 MYO1H MYO9B NACC2 NADK NARS1 NAT8 NDUFAF6 NEB NECAB1 NECTIN1 NEIL1 NFKB2 NFXL1 NHSL1 NIBAN1 NIF3L1 NIPSNAP2 NKTR NKX3-2 NMU NOBOX NOX4 NOXA1 NPM2 NPM3 NQO2 NR2F2 NRXN3 NSMCE1 NSUN3 NUP133 NXT2 ONECUT2 OSBPL1A OSBPL7 OSMR OXNAD1 OXT P2RY1 P2RY2 P3H3 PACSIN2 PACSIN3 PAIP1 PAK2 PAPOLB PAQR3 PARP6 PARVA PAX3 PBLD PBX4 PCDH8 PCIF1 PDCD1LG2 PDCD2 PDSS2 PDYN PDZK1IP1 PGBD5 PGC PGF PHF10 PIGQ PIGV PIH1D2 PIK3R5 PIK3R6 PIN4 PINLYP PJVK PKN2 PLA2G10 PLCH1 PLCXD1 PLEKHA7 PLEKHA8 PLEKHF1 PLIN4 PLIN5 PMM2 PMP22 PNOC POFUT1 POLD4 PPP6C PRDM14 PRDM16 PRDM4 PRKAG2 PRKG2 PRLHR PRMT9 PROM2 PRR18 PSMD14 PTGFR PTHLH PTPDC1 PTPN3 PTPRE PTPRM QRFPR RAB37 RAB3IP RAB43 RAD51B RAD54L2 RAP1GDS1 RARA RASA4B RASD1 RBM47 RC3H2 RCC1L RFWD3 RFX5 RGS12 RGS22 RHOBTB3 RHOH RIPPLY1 RMP64 RNASEL RNF128 RNF175 RNPEP ROMO1 RP2 RPP38 RSPH14 RSPO4 RTN4RL2 RWDD2B S1PR2 SACK1B SAMSN1 SARAF SBF1 SCFD2 SCHIP1 SCNN1G SCUBE3 SDC3 SEMA6D SERINC3 SERPINB1 SFI1 SH2D2A SH3TC2 SHCBP1 SHLD3 SIN3A SINHCAF SIX1 SIX6 SKA3 SLC12A3 SLC22A31 SLC24A4 SLC37A2 SLC38A12 SLC67A2 SLC6A20 SLC75A1 SLC7A2 SLCO5A1 SMAD3 SMARCAL1 SMCHD1 SMIM18 SMPDL3B SNCAIP SNED1 SNTN SNX1 SNX29 SOCS3 SOWAHC SPHK1 SPMIP7 SPNS3 SPRED2 SPSB3 SPTBN5 SPTLC1 SREK1IP1 SRR SSTR3 SSX2IP ST18 STAG2 STOM STOML2 STRADA SYNPO TAC1 TAF12 TAF4 TAS1R3 TBP TBR1 TCEA3 TCF12 TCF7L2 TDO2 TDRD12 TDRP TEC TEK TEKT3 TENM4 TENT5C TESMIN TEX11 TFAP2A TGM6 THAP10 THAP11 THAP12 TJP1 TLCD3B TLCD4 TLL1 TMCC1 TMEM135 TMEM184C TMEM196 TMEM255B TMEM26 TMEM87B TMEM98 TMLHE TMOD4 TNC TNFAIP3 TNFRSF1A TNFSF11 TOR1AIP2 TRAP1 TRIM47 TRIM59 TTC19 TTC31 TTC7A TTR TUBB1 TXLNB TXN UBAP2 UBASH3A UBE2U UBE4B UGGT2 ULK1 UNK URB2 USP20 USP5 USP6 UXS1 VANGL2 VCL VEGFC VMO1 VPS37D VRK2 VTCN1 VWF WDHD1 WDR25 WDR89 WHRN WNT6 WNT7A XAF1 XKR7 YTHDF2 YY2 ZAR1L ZBTB25 ZBTB46 ZBTB7A ZBTB8A ZDHHC18 ZFP2 ZIC1 ZNF185 ZNF488 ZNF513 ZNF532 ZNF606 ZNF622 ZNF628 ZNF692 ZNF710 ZNF740

Column: elife-87751-fig1-data2.xlsx-10v_v_12v-Unnamed_12
Caption: Seasonal MBH gene ontology analyses
Genes (9): ATR CKB FBXW7 FOS FZD10 PARVA PIK3R6 TAF12 VWF

Column: elife-87751-fig1-data2.xlsx-10v_v_12v-Unnamed_13
Caption: Seasonal MBH gene ontology analyses
Genes (9): GRAPL GRIN2C NFKB2 POFUT1 PRKAG2 RGS12 SIN3A TBP WNT7A

Column: elife-87751-fig1-data2.xlsx-10v_v_12v-Unnamed_14
Caption: Seasonal MBH gene ontology analyses
Genes (11): ARR3 CD3E COL6A2 FZD10 GRAPL HES1 PIK3R5 PRKG2 SIN3A TBP VCL

Column: elife-87751-fig1-data2.xlsx-10v_v_12v-Unnamed_15
Caption: Seasonal MBH gene ontology analyses
Genes (13): AFDN ARR3 FZD10 HES1 HTR1D LAMB4 P3H3 PAK2 PCDH8 PIK3R5 SPHK1 TAF4 TBP

Column: elife-87751-fig1-data2.xlsx-10v_v_12v-Unnamed_16
Caption: Seasonal MBH gene ontology analyses
Genes (13): ADAM10 ARHGAP8 COL9A2 CTNNA2 IGFBP3 P3H3 PAK2 PCDH8 PIK3R5 PLCH1 PTGFR TAF4 TBP

Column: elife-87751-fig1-data2.xlsx-10v_v_12v-Unnamed_17
Caption: Seasonal MBH gene ontology analyses
Genes (13): ARHGAP8 CD3E CTNNA2 EDN3 FAS FEV GRK6 MTERF2 NFKB2 P3H3 SMAD3 TBP VCL

Column: elife-87751-fig1-data2.xlsx-10v_v_12v-Unnamed_18
Caption: Seasonal MBH gene ontology analyses
Genes (7): ADRA2B CTNNA2 HTT NECTIN1 P3H3 PKN2 TCF7L2

Column: elife-87751-fig1-data2.xlsx-10v_v_12v-Unnamed_19
Caption: Seasonal MBH gene ontology analyses
Genes (5): CTNNA2 ERG PAK2 TCF7L2 TEK

Column: elife-87751-fig1-data2.xlsx-12v_v_14v-Extended_Data_Table_2_-_MBH_12v_v_14v_GO_Pathways
Caption: Seasonal MBH gene ontology analyses
Genes (583): ABCA1 ABCG5 ABI3 ACP6 ACVR1C ADAMTS1 ADCY3 ADGRF5 ADGRG1 ADRA1D AFDN AFF4 AGBL5 AGRP AKAP11 AKAP13 ALDH1A3 ALKBH8 ALMS1 ALOX5 ALS2 ALX1 ANGPT2 ANKDD1B ANKRD1 ANKRD13B ANKRD13C ANOS1 APBA1 APOC3 AQP7 AQP9 ARFRP1 ARGLU1 ARHGAP15 ARHGAP31 ARHGAP45 ARHGAP6 ARHGEF1 ARHGEF11 ARPC1B ARSA ASZ1 ATOSB ATP8B3 ATR AVP B2M B3GNT7 B3GNT9 B4GALT1 B4GALT4 BAALC BAK1 BBOX1 BBX BCHE BEGAIN BFSP1 BICDL1 BMAL1 BMP2K BMP8A BRCA1 BTK BTN1A1 C10orf88 C17orf58 C18orf63 C22orf39 C4A C4orf17 CAB39 CABLES1 CALD1 CALR CAMKV CAP1 CARMIL3 CASP2 CASZ1 CATIP CBR3 CBX8 CCDC157 CCDC180 CCL26 CD200R1L CD3E CD40 CD74 CDC45 CDC7 CDH18 CDH23 CDK10 CDKL5 CDKN2AIP CEBPD CELF2 CELF5 CENPQ CENPX CEP97 CFAP68 CFAP96 CHDH CHPF CHRD CHSY3 CIB3 CLEC3A CLIP4 CMKLR2 CNGA2 CNN2 CNTN2 CNTN5 COL10A1 COL26A1 COL6A2 COL8A1 COMT COPRS COQ3 CPED1 CPLX3 CRISPLD1 CRYBB3 CSF1 CSMD3 CSNK1G2 CSPG4 CSPP1 CSRP2 CTBS CYTH3 DAPK2 DARS2 DCST2 DDHD2 DDX17 DENND6A DESI2 DEUP1 DNAAF1 DNAI3 DNAJC11 DOCK2 DSC1 DSN1 DYRK3 DYTN EBF2 ECI2 ECM1 ECT2 EFCC1 ELAC2 EPHA10 EYA1 EYA4 F11R F8 FAM110A FAM131B FAM149B1 FAM151B FAM193B FAM222A FBLN1 FBXO22 FBXO31 FCRL4 FHIP2A FHOD3 FKBP1B FN1 FNDC5 FOXP1 FRMD4B FZD6 GALNT15 GALR2 GBP7 GCH1 GDA GDF15 GFI1B GJC3 GLP2R GLRA2 GNA11 GNB1 GNRH1 GOLGA3 GPAT4 GPATCH11 GPKOW GPRIN2 GRAPL GREM1 GRIN2C GRPEL1 GTF3C5 GXYLT1 GYG1 HACL2 HAP1 HARS2 HCN3 HCRT HCRTR2 HELQ HEMK1 HFM1 HHLA2 HIVEP1 HMBS HMGN1 HMMR HOXB7 HSDL2 HSF2 HSPB2 HSPB9 IARS2 IDH1 IGDCC4 IGLL1 IGSF9B IL17RA IL18 INTS6 IPO11 IQCE IQCH IQCM IRAG1 IRAK4 ISY1 ITGB2 ITIH3 ITPRIP IYD JAML JPH3 KAT6B KCND3 KCNG4 KCNJ13 KCNJ16 KCNMB2 KCNT1 KCTD19 KDF1 KIF19 KIF23 KIFBP KIT KLHL38 KPTN KRT8 L3MBTL4 LAMB1 LAT2 LCAT LDLRAD3 LEFTY1 LHX2 LHX4 LIMA1 LITAF LMBR1L LPAR5 LRGUK LRIG1 LRRC34 LRRC41 LRRC8C LRRC9 LVRN MAD1L1 MAMDC2 MAN1B1 MAP10 MAP1LC3C MAPK13 MAPRE1 MAPT MASTL MATN2 MBD4 MBNL3 MCAM MCM8 MCMDC2 MCTP2 MED13 MEI1 METTL22 MGAT4C MGLL MICALL2 MIIP MINDY4B MIPEP MKLN1 MLN MMAA MORN3 MRM2 MTCP1 MTMR6 MTRF1 MUSK MX1 MYBPC2 MYH15 MYH7 MYL6 MYLK3 MYO16 MYO18B MYPN NAT8 NATD1 NBEAL2 NDUFAF1 NEK1 NEMP1 NFKB2 NHS NHSL1 NKTR NKX2-1 NMB NME6 NOBOX NOC2L NPM3 NPVF NPY NR4A3 NRTN NSUN3 NSUN7 NTN1 NTRK2 OPA1 OTOP1 OTP OXT P2RX2 P2RY1 P3H2 PALM2AKAP2 PANX3 PARD6B PARP14 PCBP2 PCDH8 PCM1 PDCD1LG2 PGC PGGHG PICALM PIGQ PIGV PIGY PITPNM1 PITX1 PKN2 PLA2G3 PLCXD1 PLEKHF1 PLEKHH3 PLIN5 PLK4 PLS1 PMM2 PNPLA6 PODN PPM1B PPP1R12B PRCP PRDM4 PRG4 PRKDC PRKG2 PROSER1 PRSS57 PTCD1 PTHLH PTPRM PYGL QRICH2 RAB37 RAB3IP RAD51 RARA RASA4B RBL1 RBM8A RBP1 RC3H2 RD3L REEP2 RESF1 RFC1 RFX2 RGP1 RGS20 RHEB RHOBTB1 RHOF RHOH RHPN1 RIC8B RIMOC1 RNASEL RNF122 RNF180 RNF216 RORB RPRML RPS6KA5 RPS6KB2 RSAD2 RSKR RSPO4 RUNDC1 RWDD2B SAMD9L SARAF SAXO2 SBF1 SCAMP1 SCARA3 SCD SCNN1G SEC14L2 SEMA3F SEMA4B SENP5 SERINC2 SERPINB1 SERPINE2 SETD4 SF3B4 SGCD SGO2 SH3TC2 SHD SHISA9 SHROOM1 SHROOM3 SHROOM4 SIAH3 SINHCAF SIPA1L1 SIRPA SLC11A1 SLC12A7 SLC14A2 SLC16A1 SLC16A12 SLC22A13 SLC22A31 SLC24A2 SLC38A11 SLC38A12 SLC38A4 SLC45A3 SLC5A7 SLC66A1 SLC67A2 SLC6A13 SLC7A7 SMAD2 SMAD3 SMAD4 SMC2 SMDT1 SMIM10L1 SNAP91 SNTN SOWAHC SOX12 SP9 SPATA7 SPEF2 SPHK1 SPI1 SPINK7 SPNS3 SPO11 SPRTN SPSB4 SRR SRSF11 SSC4D SSX2IP ST6GALNAC6 STAM STARD13 STK31 STOM STX11 STXBP3 TBK1 TCEA1 TCF12 TCF7L1 TCN2 TDRP TEKT2 TENT5B TEX12 TEX30 TFPI TMC7 TMEM164 TMEM196 TMEM229B TMEM255B TMEM26 TMLHE TMPRSS7 TMPRSS9 TNFRSF8 TNIP2 TOPBP1 TPH1 TPTE TRIT1 TRMT61B TRPC6 TSPAN1 TTC31 TTC39A TTC6 TTC7A TTF2 TUBGCP6 TWSG1 UBA7 UBR5 UHRF2 UROD USP3 USP4 USP47 VAPA VASN VMP1 VPS13B VPS25 VPS37D VPS53 VPS54 VRK1 VRK2 VWF WASHC3 WDHD1 WDR55 WDR59 WNT16 XAF1 YTHDF2 YTHDF3 ZAR1L ZBTB20 ZBTB34 ZBTB8A ZGRF1 ZNF319 ZNF395 ZNF592 ZNF606 ZNF746 ZSWIM8

Column: elife-87751-fig1-data2.xlsx-12v_v_14v-Unnamed_12
Caption: Seasonal MBH gene ontology analyses
Genes (8): ACVR1C ADCY3 B2M GNA11 GRAPL SLC5A7 TPTE WNT16

Column: elife-87751-fig1-data2.xlsx-12v_v_14v-Unnamed_13
Caption: Seasonal MBH gene ontology analyses
Genes (12): ACVR1C AFDN BCHE CDH18 GDF15 GNB1 GRIN2C MAPK13 MYO18B NFKB2 RPS6KA5 TPTE

Column: elife-87751-fig1-data2.xlsx-12v_v_14v-Unnamed_14
Caption: Seasonal MBH gene ontology analyses
Genes (15): ARHGAP15 ATR CD3E COL6A2 FZD6 GNB1 MAPK13 MYH7 PCDH8 PITX1 RGS20 RPS6KB2 SLC5A7 VWF WNT16

Column: elife-87751-fig1-data2.xlsx-12v_v_14v-Unnamed_15
Caption: Seasonal MBH gene ontology analyses
Genes (14): ADRA1D ARHGAP6 BCHE CD3E CDH18 COL8A1 FZD6 GNB1 GRAPL LEFTY1 PITX1 RBL1 STX11 TCF7L1

Column: elife-87751-fig1-data2.xlsx-12v_v_14v-Unnamed_16
Caption: Seasonal MBH gene ontology analyses
Genes (10): BMP8A COL6A2 GNB1 GNRH1 LAMB1 PCDH8 RPS6KB2 STX11 TCF7L1 TRPC6

Column: elife-87751-fig1-data2.xlsx-12v_v_14v-Unnamed_17
Caption: Seasonal MBH gene ontology analyses
Genes (7): COL10A1 MYH15 MYH7 PKN2 SMAD3 STARD13 TCF7L1

Column: elife-87751-fig1-data2.xlsx-12v_v_14v-Unnamed_18
Caption: Seasonal MBH gene ontology analyses
Genes (5): CSNK1G2 FN1 NFKB2 PKN2 SMAD3

Column: elife-87751-fig1-data2.xlsx-14v_v_16v-Extended_Data_Table_2_-_MBH_14v_v_16v_GO_Pathways
Caption: Seasonal MBH gene ontology analyses
Genes (808): AADAT ABCA9 ABCC6 ABCG8 ABHD17C ABI3 ABI3BP ABL2 ABTB1 ACAA2 ACTL7A ADA ADAMTS18 ADAMTSL1 ADCY7 ADCYAP1 ADGRA3 ADIPOQ ADRA2B AFG2B AGBL1 AGBL5 AGL AHDC1 AKR1B10 ALB ALDH18A1 ALDH1A1 ALDOB ALMS1 ALOX5 ALX1 ALX4 AMMECR1 AMPD2 ANGPT2 ANKDD1B ANKFN1 ANKRD40 ANTXR1 AP5M1 AP5Z1 APOC3 AQP7 ARAP2 ARFGAP3 ARFIP1 ARHGAP31 ARHGAP39 ARHGEF39 ARPC5 ARSJ ASAP3 ATF3 ATP1B4 ATP8B4 ATPAF2 ATXN1 AUP1 AVP AZIN2 B2M B4GALNT4 BAALC BAIAP2L1 BAK1 BARHL1 BARX1 BBS9 BCDIN3D BCL6 BEND4 BFSP1 BLOC1S5 BMP5 BRCA2 BTBD10 BTN1A1 C11orf24 C17orf58 C1QL4 C1S C1orf52 C21orf58 C2CD2 C2CD2L C4A C4orf17 CAB39 CACNA2D1 CACNB1 CACNB4 CALML4 CAMK2D CANT1 CASC3 CASKIN1 CASS4 CASZ1 CATSPERE CBFA2T2 CBFB CBLN2 CCDC102A CCDC12 CCDC157 CCDC175 CCDC180 CCDC51 CCDC57 CCDC60 CCDC88A CCKAR CCL4 CCR5 CD101 CD48 CD74 CDC42EP4 CDC7 CDCP2 CDK1 CDK19 CDS1 CEBPD CELF1 CELF5 CENATAC CEP350 CEP97 CERS3 CFAP221 CFAP263 CFAP45 CFAP69 CFAP92 CFTR CHDH CHRD CHRM3 CHST9 CIAO2A CIB3 CISH CIT CKAP5 CKS1B CLBA1 CLCN2 CLEC18B CLEC3A CLIP4 CLVS1 CMTR1 CMYA5 COL20A1 COL27A1 COL4A5 COL6A2 COL6A3 COL8A1 COL9A2 COLEC12 COMMD3 COQ7 CORIN CORO2B CP CPA6 CPLX3 CRACR2A CRAT CRB1 CREBRF CRHR1 CRISPLD1 CRYBB3 CRYM CSMD3 CSNK1G2 CSPP1 CSRNP1 CTC1 CTSA CX3CL1 CYP19A1 CYP2U1 DAPK3 DAW1 DAZL DCAF12L2 DCST2 DCUN1D4 DDB2 DDIAS DDX59 DDX60 DEK DEPDC1B DESI2 DEUP1 DIPK1B DLX2 DNAAF11 DNAJA3 DNAJC11 DNMBP DOC2B DOCK1 DOCK2 DPCD DPY19L4 DRD2 DSG2 DSTYK DTX1 DTX3L DYNLT5 DYRK3 E2F1 EDNRB EEPD1 EFNA5 EGLN3 EHHADH EIF2B3 ELAC2 ELAPOR1 ELFN1 ELN ELP4 EMX2 ENPP1 ENTPD5 EOLA2 EPHA10 EPHA5 EPN3 ERICH3 ERP44 ESYT2 EVA1A EXD1 EXOC8 EXTL3 F11R F5 F8 FAAH FABP3 FABP9 FAM13A FAM227B FAM237A FAM76B FBLN7 FBXL2 FBXO32 FBXW2 FGFR1 FGFR3 FGFR4 FHIP1A FHIP2A FHOD3 FKBP15 FKBP1B FMO4 FN3KRP FNDC5 FOXG1 FOXP1 FRMD1 FRMD4B FRMPD4 FZD2 GABPB2 GABRD GAL GAL3ST1 GALR1 GARRE1 GATAD2B GATM GBP1 GDF11 GDNF GEMIN6 GFI1B GGA1 GGT5 GIMAP1-GIMAP5 GJA3 GJA5 GJC3 GLDN GLRX5 GNG11 GNRH1 GOLGA3 GOPC GOSR2 GPLD1 GPR22 GPR50 GPS2 GRAPL GREM1 GRK4 GSG1L GSK3A GXYLT1 GYG2 HACL2 HAUS3 HBEGF HEG1 HELQ HIC1 HMGCS1 HMGCS2 HMGN4 HMMR HMX3 HPS5 HS3ST2 HSBP1L1 HSD17B7 HSPBAP1 HSPG2 HSPH1 HTR2A HTR7 ICE2 IDS IFI6 IFIT5 IFNAR1 IFNGR1 IGLL1 IL10RB IL11RA IL12B IL17D IL17RA IL18 IL18BP INSM2 INTS14 IPO11 IQCC IQCH IQSEC1 IRF7 ISX ITIH3 ITPKA ITPRIP IYD JAK1 JAKMIP2 JAM3 JPH1 KANSL2 KANSL3 KATNIP KCNC1 KCNE2 KCNIP1 KCNJ11 KCNJ16 KCNMB1 KCNT1 KCTD1 KCTD19 KIAA1614 KIF23 KIF26B KIT KLB KLF10 KLHL25 KLHL9 KMT2C KPTN KRT24 LARP4 LAT2 LCAT LCOR LDHD LHX4 LHX8 LIG3 LIMCH1 LNX1 LRCH1 LRP11 LRP2BP LRR1 LRRK2 LRRTM3 LYSMD4 MAD1L1 MAJIN MAP10 MAP3K3 MAP3K4 MAPK13 MAPK8IP1 MAT2A MCOLN1 MDN1 MFAP5 MGAT3 MIB2 MIDN MIEF1 MIEF2 MIGA1 MIIP MINDY1 MISP MOB2 MORC4 MPP4 MPPED2 MPRIP MTBP MTCP1 MTF2 MTHFD1 MTREX MUSK MX1 MYBPC2 MYH15 MYPN NADK NAT10 NCAPH2 NDE1 NDST1 NDUFAF3 NECAB2 NEIL1 NEK1 NELFA NELFB NEMP2 NEURL1B NF1 NFIA NFYC NHS NIFK NKRF NLGN4Y NME6 NMNAT3 NMUR1 NOBOX NOC2L NOL4L NOL6 NOS1AP NPPA NPR3 NR2F2 NRTN NSL1 NSUN3 NT5DC1 NT5E NTN1 NUBPL NUFIP2 NUP160 NUP188 NUP210L NUP58 NXNL1 NXPH2 OBSL1 OCA2 ODF2L OLAH OPRK1 OSBPL1A OSTN OTOP1 OXT P2RY1 P3H1 P3H2 PANX3 PAPPA2 PAQR5 PARD6A PARD6B PARP14 PAX3 PAX6 PCBP3 PCGF1 PDCD11 PDE8B PDGFC PDSS2 PEMT PFKFB4 PI16 PI3 PICALM PICK1 PIGL PIGY PIK3C2G PIK3CB PINLYP PIPOX PITX1 PKIB PKN3 PLA2G12A PLCB1 PLIN5 PLK3 PLK4 PLN PLOD1 PLPPR5 PLS1 PM20D1 POLR3C PPFIA1 PPM1E PPP1R3D PRDX3 PRKAB2 PRMT7 PROCR PRPF40A PRSS35 PRSS57 PRXL2A PSKH1 PTAFR PTBP3 PTER PTHLH PTK7 PTPRC PTPRF PTPRQ PUM3 PVALB QTRT2 R3HCC1L RAB35 RAD21L1 RALBP1 RAMP3 RANBP17 RASL11B RBM25 RBP1 RETREG3 RGPD1 RHBG RHOQ RILP RIMBP3C RIMOC1 RLN3 RMND1 RNF122 RNF180 RNF182 RNF43 RNF8 RNPEPL1 RORB RPA3 RPAP2 RPE65 RPH3A RPP38 RPS6KA2 RPS6KA5 RPS6KB2 RPUSD3 RSAD2 RSKR RTTN RWDD2B RWDD3 S100A1 SAFB SAMD9L SAPCD2 SASH3 SATB2 SBDS SCARA3 SCARA5 SCARF2 SCYL2 SEC14L2 SEC14L3 SEMA3F SERAC1 SERPINB6 SEZ6 SF3B4 SFT2D3 SGCD SGF29 SGO2 SH2D2A SH3YL1 SHH SHISA5 SHROOM1 SHROOM4 SHTN1 SIAH3 SIPA1L1 SIVA1 SIX3 SIX6 SKIL SLC12A7 SLC16A12 SLC22A13 SLC22A31 SLC26A2 SLC26A8 SLC29A1 SLC35A3 SLC35E2B SLC35F4 SLC38A4 SLC39A5 SLC46A3 SLC4A7 SLC5A7 SLC5A8 SLC60A2 SLC66A1 SLC7A1 SLC7A2 SLITRK5 SLX4 SMAP2 SMKR1 SMS SNRPN SNX19 SOAT1 SOD3 SOX14 SP8 SPA17 SPARC SPATA1 SPATA2L SPATA7 SPINK7 SPO11 SPP1 SPRTN SPSB4 SPTSSA SSC4D SSTR3 ST14 STAM2 STARD13 STAT2 STAT3 STK31 STX11 STX7 STXBP3 SULT1C3 SYBU SYCP1 SYCP3 SYK SYT17 SYTL3 TAC3 TACC1 TAP1 TASP1 TBC1D2B TBC1D5 TBK1 TBX1 TCF7L1 TCN2 TCP11L1 TDRD1 TDRD12 TENM4 TES TEX2 TFPI THOC3 THSD4 THUMPD2 TIE1 TIMP4 TIPE1 TKFC TMEFF1 TMEM200A TMEM200B TMEM218 TMEM248 TMEM272 TMEM278 TMEM40 TMEM41B TMEM65 TMEM71 TMLHE TMPRSS7 TNFAIP2 TNFRSF11B TNFRSF6B TNIP3 TNNI3K TNPO3 TNRC6C TOPBP1 TP63 TPH2 TRABD2B TRAF2 TRAPPC13 TRHDE TRIM45 TRIM54 TRIM66 TRMT2A TSHB TSPAN1 TSPAN19 TTC29 TTC7A TTLL1 TTLL2 TTN TUBA1A TUBGCP6 TUFT1 TYSND1 UBE2L6 UBN2 UNC13A UNK UPP1 UPRT USF1 USH2A USP3 USP47 UTS2R VAC14 VASN VIPAS39 VMP1 VPS53 VSTM4 VTI1B WASF3 WDHD1 WDR25 WDR88 WFDC1 WNK4 WNT16 XDH XPO6 XPOT YKT6 YPEL2 ZAR1 ZBTB2 ZBTB45 ZBTB5 ZBTB8A ZC3H3 ZC3H4 ZC3HAV1 ZGRF1 ZMAT5 ZMIZ1 ZMYM3 ZNF319 ZNF395 ZNF507 ZNF512B ZNF606 ZNF703 ZNF746

Column: elife-87751-fig1-data2.xlsx-14v_v_16v-Unnamed_12
Caption: Seasonal MBH gene ontology analyses
Genes (5): CHRM3 PIK3C2G PIK3CB PLCB1 STAT3

Column: elife-87751-fig1-data2.xlsx-14v_v_16v-Unnamed_13
Caption: Seasonal MBH gene ontology analyses
Genes (6): ADCYAP1 GRAPL GRK4 PIK3CB STAT3 WNT16

Column: elife-87751-fig1-data2.xlsx-14v_v_16v-Unnamed_14
Caption: Seasonal MBH gene ontology analyses
Genes (10): CDK1 FZD2 GPLD1 GRAPL HTR2A MAPK13 PIK3CB PLCB1 RHOQ STAT2

Column: elife-87751-fig1-data2.xlsx-14v_v_16v-Unnamed_15
Caption: Seasonal MBH gene ontology analyses
Genes (12): FGFR3 FZD2 GRAPL IL10RB MAPK13 NTN1 OPRK1 PIK3CB RHOQ STAT2 SYK TRAF2

Column: elife-87751-fig1-data2.xlsx-14v_v_16v-Unnamed_16
Caption: Seasonal MBH gene ontology analyses
Genes (14): ADCY7 CHRM3 COL6A2 CSNK1G2 DDB2 FZD2 GRAPL IL11RA MAP3K3 MAP3K4 MAPK13 NTN1 PLCB1 RPS6KA5

Column: elife-87751-fig1-data2.xlsx-14v_v_16v-Unnamed_17
Caption: Seasonal MBH gene ontology analyses
Genes (10): CDK1 COL6A2 DRD2 FGFR4 FZD2 GSK3A MAP3K4 NFYC PTPRC RHOQ

Column: elife-87751-fig1-data2.xlsx-14v_v_16v-Unnamed_18
Caption: Seasonal MBH gene ontology analyses
Genes (12): CHRM3 COL8A1 FGFR1 GSK3A JAK1 MAP3K4 PITX1 RHOQ RPS6KA2 STAT2 TCF7L1 TP63

Column: elife-87751-fig1-data2.xlsx-14v_v_16v-Unnamed_19
Caption: Seasonal MBH gene ontology analyses
Genes (8): FGFR1 GSK3A HTR7 JAK1 MAP3K4 MYH15 PLCB1 RPS6KA2

Column: elife-87751-fig1-data2.xlsx-14v_v_16v-Unnamed_20
Caption: Seasonal MBH gene ontology analyses
Genes (8): ARPC5 DRD2 GSK3A HBEGF IL10RB MAP3K3 PITX1 RPS6KB2
